Paper: PMC12206324
Source: Rummagene, which extracts columns of genes from supplementary tables. Genes are given as human symbols even where the study used another organism, and not in the table's order.

Column: main.nxml-Table_1-Genes
Genes (8): ACSL4, BGLAP, GAPDH, GPX4, PTGS2, RUNX2, SLC7A11, TLR4

Column: main.nxml-Table_2-Name
Genes (11): ACSL4, BGLAP, CD81, GAPDH, GPX4, HSPA1A, PTGS2, SLC7A11, SPP1, TLR4, VEGFA
